Paper: PMC10302540 (part 19 of 19)
Gene lists read by software from the paper's tables and supplementary files (Rummagene). Names were converted to human gene symbols, whatever the organism studied; row order is not kept.

Column: mmc8.xlsx-G5_Negative-Names_of_the_transcripts_with_Gi5_-0_02
Caption: Table S8
Genes (450): ABCA6, ABCA8, ABI3BP, ADA2, ADAM28, ADAMDEC1, ADGRE3, ADORA3, AGMO, ALOX15B, ALOX5AP, ALPK2, ANK1, ANPEP, AOAH, AOX1, APOC1, APOC2, AQP9, AR, ARHGAP30, ARHGEF38, ART4, ATP10A, ATP6V0D2, B3GALT5, B4GALNT2, BCL2A1, BHMT, BICC1, BIRC7, BNC1, BTK, C16orf54, C1QB, C1QC, C2, C3, C3AR1, C4A, C6, C7, CADM3, CAPN6, CASS4, CCL18, CCL22, CCL4, CCL4L2, CCR1, CCR2, CCR4, CCR5, CCR7, CD163, CD180, CD1C, CD1E, CD2, CD200R1, CD207, CD209, CD226, CD244, CD28, CD300A, CD300LB, CD300LF, CD33, CD37, CD38, CD3E, CD3G, CD4, CD40LG, CD48, CD5, CD52, CD53, CD6, CD69, CD79A, CD84, CD86, CD8A, CD96, CDH6, CDH9, CDHR1, CDHR2, CDHR5, CDKL5, CES1, CFH, CFP, CHI3L1, CHI3L2, CHIT1, CHRNA1, CHRNA6, CLEC10A, CLEC12A, CLEC17A, CLEC4E, CLEC7A, CLIC6, CMKLR1, CNTN6, COL17A1, COLEC12, CPA3, CPN2, CR1, CRACR2A, CRTAM, CSF1R, CSF2RB, CSF3R, CTSE, CTSG, CTSS, CX3CR1, CXCL1, CXCL2, CXCL3, CXCL5, CXCL6, CXCL8, CXCR1, CXCR2, CXCR6, CYBB, CYP4A11, CYRIA, CYSLTR1, CYSLTR2, CYTIP, DAPP1, DCAF12L1, DCANP1, DCN, DCSTAMP, DHRS9, DLGAP1, DNAJC5B, DNASE2B, DOCK10, DOCK2, DOK2, DPEP2, DPP4, EDAR, EDIL3, ENPP3, EOMES, EPHA7, EREG, EVI2A, EVI2B, F13A1, F5, FAIM2, FCAMR, FCER1A, FCER1G, FCGR2B, FCGR2C, FCGR3B, FCMR, FCN1, FCRL5, FFAR4, FGB, FGD2, FGR, FHL1, FLT3, FNDC1, FOLR2, FOSB, FOXP2, FPR1, FPR2, FPR3, FUT6, FYB1, GALNT5, GAPT, GAS7, GBA3, GBP5, GCSAML, GFRA1, GPR141, GPR171, GPR174, GPR183, GPR34, GPR65, GPR82, GRAP2, GRIA4, GRM5, GZMK, HAVCR1, HCK, HDC, HGF, HLA-DOA, HLA-DQA1, HLA-DQA2, HLA-DQB2, HLA-DRA, HPGDS, HPSE, HS3ST2, HTR2B, HTR7, HTRA4, ICOS, IGF1, IGSF6, IKZF1, IKZF3, IL10, IL10RA, IL12RB1, IL12RB2, IL20RA, IL2RA, IL2RB, IL33R, IL6ST, IL7R, IRF4, ITGA8, ITGAD, ITGAL, ITGAM, ITGB2, ITK, JAML, JCHAIN, KCNA3, KCND3, KCNE1, KCNJ5, KCNS1, KCNT2, KLHL6, KLRB1, KLRG2, LAIR1, LAX1, LCK, LCN2, LCP1, LCP2, LILRA1, LILRA2, LILRA4, LILRA5, LILRA6, LILRB1, LILRB2, LILRB3, LILRB4, LILRB5, LRP2, LTF, LUM, LY86, LY9, LYZ, MAFB, MARCO, MBNL3, MCEMP1, MMP7, MMP9, MNDA, MPEG1, MRC1, MS4A1, MS4A2, MS4A4A, MS4A6A, MS4A7, MSLN, MSR1, MUC12, MUC13, NAT8, NAV3, NCF1, NCF2, NCKAP1L, NCMAP, NFATC2, NLRP3, NOD2, NPL, OLR1, OTOA, P2RX7, P2RY10, P2RY12, P2RY13, PALM2AKAP2, PCDH20, PCDHGB7, PDGFRA, PF4V1, PIGR, PIK3CG, PIK3R5, PIK3R6, PKD2L1, PLA2G2D, PLA2G7, PLAC8, PLEK, PLXNC1, POF1B, POSTN, POU2AF1, PROC, PROM1, PTAFR, PTGER4, PTPN22, PTPRC, PTPRO, PYHIN1, RAB42, RARRES1, RASGRP4, RASSF3, RBP4, RCSD1, REG1A, REG3G, RELN, RGS18, RHOH, RIPOR2, RNASE6, RUBCNL, RUNX3, SAA1, SAA2, SAMHD1, SAMSN1, SASH3, SCEL, SCIMP, SDS, SECTM1, SELL, SERPINA3, SERPINF1, SERPING1, SFMBT2, SH2D1A, SIGLEC1, SIGLEC10, SIGLEC14, SIGLEC5, SIGLEC6, SIGLEC7, SIGLEC8, SIGLEC9, SIM1, SIRPB2, SIT1, SLA, SLAMF1, SLAMF6, SLAMF7, SLAMF8, SLC13A1, SLC1A3, SLC22A2, SLC34A2, SLC37A2, SLC4A10, SLC5A1, SLC6A20, SLCO2B1, SLFN12L, SLIT2, SLPI, SNX20, SOSTDC1, SPAG6, SPN, ST6GALNAC5, STX11, TACSTD2, TAGAP, TASL, TESPA1, TEX11, TFPI2, THEMIS, THEMIS2, THSD7A, TIGIT, TLR10, TLR6, TLR7, TLR8, TMEM130, TMEM252, TMEM255A, TMEM273, TMEM71, TNFAIP6, TNFRSF17, TNFSF13B, TNFSF8, TPSAB1, TPSB2, TRABD2A, TRAT1, TREM2, TRIM10, TRIM15, TRPM8, TXLNB, UBASH3A, UGT2A3, UNC5D, UPK1B, VAV1, VCAM1, VCAN, VNN1, VNN2, VSIG4, VSTM2A, VSTM2L, WDFY4, WFDC12, WFDC5, XDH, ZBED2, ZNF804A, ZNF831, ZPLD1

Column: mmc8.xlsx-G5_Positive-Names_of_the_transcripts_with_Gi5_0_01
Caption: Table S8
Genes (564): ABCC8, ABHD16B, ABHD17C, ABTB3, ACOT11, ACTG2, ADAM11, ADCY1, ADH1C, ADM5, ADRA1B, ADRA2C, AKR1B10, AKR1C2, AKR1C3, ALDOA, ALKBH2, ANGPT2, ANKRD24, ANXA9, AQP6, ARG2, ARHGEF4, ARTN, ASIC1, ASIC3, ASPNAT, ATP5F1D, ATP5MC1, ATP5ME, ATP5MJ, ATP5MK, ATP5PO, AURKA, AURKB, B4GALNT4, BCL7C, BGLAP, BIRC5, BMP7, BNIPL, BOLA2, BOLA3, BRME1, BRSK2, BTBD16, BTNL9, C10orf62, C16orf89, C19orf18, C19orf53, C19orf73, C1QL1, C1QL4, C21orf58, C2orf72, CA12, CA4, CACNA1H, CAMK2N1, CAMK2N2, CAPN13, CAPS, CASKIN1, CATSPERQ, CBX2, CCDC78, CCDC85B, CCNB1IP1, CCNE1, CCNJL, CD300LG, CDC20, CDC25C, CDC45, CDCA3, CDCA5, CDH12, CDH24, CDK1, CDKN3, CDT1, CEACAM19, CEL, CEND1, CENPM, CENPP, CHAC1, CHCHD10, CHD5, CIDEC, CKMT2, CKS2, CLVS1, COA6, COMTD1, COX4I1, COX4I2, COX5A, COX5B, COX6A1, COX6B1, COX6C, COX7B, COX7C, COXFA4L2, CPLX1, CRYBB3, CRYGS, CSPG5, CYC1, CYP2D6, CYP2D7, CYP4B1, DAND5, DCXR, DDIT3, DDT, DDTL, DEPDC1B, DGAT1, DGAT2, DHRS11, DHRS2, DIPK1B, DIRAS1, DLGAP3, DLL3, DNASE1, DNASE1L2, DNLZ, DPM3, DTL, DUSP9, E2F1, EBP, ECI1, EFR3B, EGFL7, EGFL8, EIF3K, EIF4EBP1, ELFN1, ELOB, EMC9, EME1, EMILIN3, ENDOG, ENO3, EPB41L4B, EPHA10, EPHB1, EPHX1, EPN3, EPOP, ESM1, ETFB, ETV4, EXOSC5, FAHD2B, FAM162A, FAM174B, FAM181B, FAM184A, FAM24B, FAM43B, FAM81A, FAU, FBL, FBLL1, FBXL6, FBXO2, FBXO43, FBXO44, FCN3, FGF17, FGFR3, FIBCD1, FJX1, FKBP2, FLRT1, FOXA1, FOXH1, FSTL4, FUT9, GABRB3, GAD1, GADD45GIP1, GCAT, GDF15, GDF6, GDPD3, GINS2, GLI4, GNG4, GOLGA8B, GOLT1A, GPR143, GPR27, GPX2, GRB14, GRID1, GRIK3, GRIK5, GSTM3, H1-2, H2AC20, HCFC1R1, HCN2, HEY1, HHIPL2, HIGD1B, HJURP, HMGCS2, HOXC13, HOXD10, HOXD3, HOXD9, HPDL, HRAS, HRK, HS6ST2, HSD11B2, HSD17B2, HSD17B3, HSF4, HSPB1, HSPE1, HYPK, IDH2, IGF2, IL17RE, INA, INHA, IP6K3, ISM2, ITPKA, KAT2A, KCNG1, KCNG3, KCNJ11, KCTD15, KIF1A, KIF20A, KIF2C, KIF4A, KIFC2, KLK1, KPTN, LCN12, LEAP2, LGALS4, LIN7B, LRP3, LRRC4B, LY6K, LYPD6, LYPD6B, MACIR, MANEAL, MAPK12, MAPK8IP2, MAT1A, MCCD1, MCRIP2, METRN, METTL26, MICOS13, MIF, MMP1, MND1, MPP3, MRNIP, MRPL12, MRPL21, MRPL23, MRPL24, MRPL27, MRPL41, MRPL52, MRPL55, MRPS12, MRPS15, MRPS21, MRPS26, MRPS34, MSI1, MSX1, MSX2, MT3, MTARC1, MTSS2, MUC20, MXD3, MYH7B, MYL5, MYT1, MZT2A, MZT2B, NAA10, NALF1, NALF2, NAT16, NCAPG, NCCRP1, NDUFA1, NDUFA13, NDUFA2, NDUFA3, NDUFA7, NDUFAF8, NDUFB1, NDUFB10, NDUFB11, NDUFB7, NDUFB9, NDUFS6, NDUFS8, NEB, NECAB2, NECAB3, NEIL3, NENF, NETO2, NHP2, NKPD1, NME1, NME2, NOP16, NPAS1, NPIPB3, NPM3, NQO1, NR0B2, NR2F6, NRN1L, NT5M, NTHL1, NUDT14, NUDT8, NUF2, NXPH4, ODAD3, OLIG1, ORC6, OSGIN1, PABPC1L, PAFAH1B3, PAM16, PANX2, PAQR6, PBK, PCGF2, PCLAF, PCP2, PCYT2, PDCD5, PDE9A, PFDN2, PFDN6, PHF21B, PHGDH, PIMREG, PIR, PITX1, PKMYT1, PLA2G4F, PLEKHG4B, PLEKHJ1, PLPP4, PNCK, POLR2I, PPP1R14B, PPP1R1B, PPP2R2C, PRDX5, PRODH2, PRPH, PSAT1, PSCA, PSD, PSMG4, PTGER3, PTTG1, PVALB, PXDNL, PYCR1, QPRT, QTRT1, RAB26, RAB40B, RAC3, RAD54L, RAP1GAP, RAPGEF3, RAPGEFL1, RBIS, RBP7, RCOR2, RDM1, RECQL4, REEP6, REN, RFXANK, RGS9BP, RHBG, RHCG, RHOD, RIPPLY3, RMI2, RNF208, ROMO1, RPL12, RPL13, RPL14, RPL18, RPL19, RPL21, RPL23, RPL24, RPL27, RPL27A, RPL28, RPL29, RPL30, RPL31, RPL32, RPL35, RPL36, RPL36A, RPL37, RPL37A, RPL38, RPL39, RPL4, RPL8, RPLP1, RPLP2, RPP21, RPS15, RPS16, RPS17, RPS18, RPS19, RPS2, RPS20, RPS21, RPS24, RPS4X, RPS5, RPS6, RPS7, RPS8, RPS9, RSPO4, S100A2, SACK1C, SAMD5, SAPCD2, SAXO5, SCAND1, SCGB1D2, SCNN1D, SERF2, SERHL2, SFXN4, SHCBP1, SIM2, SKA1, SKA3, SLC24A5, SLC25A39, SLC29A4, SLC35F1, SLC38A3, SLC4A3, SLC51B, SLC6A15, SLC6A17, SLIRP, SNCG, SNORC, SNRPD2, SNTA1, SOD1, SOX8, SPACA6, SPC25, SPRN, SPSB4, SPTBN4, SRRM3, SRXN1, SSC4D, SST, ST3GAL4, ST8SIA5, STC2, STOX1, STRC, STUM, SULT1A1, SULT1A2, SURF2, SYCE2, SYCP2, SYT7, TAFA5, TBC1D3C, TBX2, TCF15, TEDC2, TFAP2A, THAP3, THEM6, TIMM10, TIMM13, TK1, TLCD1, TLCD3B, TLE6, TMEM141, TMEM223, TMEM74B, TMSB15A, TOMM40, TOMM6, TPX2, TRAPPC5, TRIB3, TRIM7, TRNP1, TROAP, TSTD1, TTLL6, TTYH1, TXN, TYRO3, UBE2C, UBE2S, UBE2T, UBL5, UGT1A6, UGT1A9, UPK2, UQCC2, UQCC3, UQCRB, UQCRQ, USE1, VEGFA, VGF, WDR74, WNT11, XK, YBEY, YJEFN3, ZNF165, ZNF385D, ZNF593, ZNF692, ZNF695, ZNF771, ZNHIT2

Column: mmc8.xlsx-G6_Negative-Names_of_the_transcripts_with_Gi6_-0_02
Caption: Table S8
Genes (78): ADGRF1, ASPNAT, ATP6V0A4, ATP6V0D2, BDH1, BNC1, CCDC8, CCL18, CD5L, CHIT1, CHL1, CKB, CKMT1A, CKMT1B, CLCNKA, CLCNKB, CLDN7, CNTN6, CPVL, CRTAC1, CWH43, DDIT4L, DIRAS1, DMKN, EPN3, ESRP1, FBXL16, FIBIN, FREM1, GPNMB, GPRC5A, HOXB9, HS3ST2, INSYN1, KCNS1, KRT19, KRT7, LAMC2, LCN2, LDHD, LTF, MUC1, NEFL, PCP4, PHYHD1, PPP1R36, PROM1, PRRG2, PTCHD4, PVALB, RAB25, SACK1F, SCIN, SCN2A, SCNN1A, SERPINA3, SH3GL2, SHISA3, SLC4A11, SLPI, SOX8, SPTBN2, SSTR5, ST14, ST6GALNAC5, SYNE4, TACSTD2, TENT5B, TMC4, TMEM213, TMEM61, TPSAB1, TPSB2, VTCN1, WFDC12, WFDC5, ZBTB7C, ZDHHC15

Column: mmc8.xlsx-G6_Positive-Names_of_the_transcripts_with_Gi6_0_02
Caption: Table S8
Genes (302): A1CF, A4GNT, ABCC2, ABCC6, ACE2, ACSM2A, ACSM2B, ADAM11, ADGRB1, ADH6, AGMO, AGT, AGXT, AGXT2, AICDA, AKR1B10, ALB, ALDOB, ALPI, ALPK2, ANKS4B, ANLN, APOA1, APOH, APOM, ASIC3, ASPDH, ASPM, ATAD5, AURKB, AVIL, B4GALNT4, BAAT, BIRC5, BRCA2, BRIP1, BTBD19, C1QL1, C1QTNF12, C2orf72, CA9, CACNA1E, CAPN12, CAPN13, CATSPERT, CCDC14, CCDC150, CCDC18, CCL15, CCNA2, CD70, CDC20, CDC25C, CDCA2, CDCA7, CDH9, CDHR2, CDHR3, CDHR5, CENPA, CENPE, CENPF, CEP55, CFAP44, CGREF1, CHST13, CKAP2L, CLDN2, CLEC18A, CLEC18B, CLEC18C, CLRN3, COCH, COL19A1, COL7A1, CRB2, CREB3L3, CRYBB3, CSAD, CSMD1, CUBN, CXCL13, CXCL14, CYP2C8, CYP2C9, CYP2J2, CYP3A7, CYP4A11, CYP4F12, CYP4F3, CYP8B1, DAO, DDC, DEPDC1, DEPDC7, DIO1, DLGAP5, DNA2, DNAH1, DNAH5, DNHD1, DOC2A, DPYS, E2F7, E2F8, ENPP3, ENPP7, EPS8L3, ERICH4, ESPL1, EXO1, F10, FABP6, FAM111B, FAM151A, FBXO43, FCAMR, FMO1, FOLH1, FOXM1, FRMD1, FTCD, G6PC1, GABRE, GAS2L3, GDPD3, GJB2, GLIS1, GLTPD2, GNG4, GOLGA8A, GOLGA8B, GPX2, GSDMB, GTSE1, HAPLN4, HECW1, HHLA2, HIF3A, HJURP, HMMR, HNF4A, HNF4G, HPD, HSD17B3, HSD3B2, IGF2BP1, IGF2BP3, IGFN1, IGLON5, IL22RA1, IP6K3, IQGAP3, KCNF1, KCNH6, KCTD19, KIAA1755, KIF14, KIF15, KIF18A, KIF18B, KIF20A, KIF4A, KNL1, LEFTY1, LGALS2, LGALS4, LGSN, LHX4, LRP2, MAB21L4, MKI67, MLXIPL, MME, MOGAT3, MSC, MSTN, MTTP, MYBL2, MYO3A, MYO7B, NAT8, NCAPG, NDC80, NEB, NEIL3, NEK2, NEU4, NGEF, NHERF4, NPC1L1, NUF2, NUGGC, NUSAP1, OIT3, OR2T10, PABPC1L, PAH, PBK, PCDHGC4, PCDHGC5, PCYT1B, PI15, PIF1, PIPOX, PKLR, PLA2G12B, PLCH2, PLK1, PNMA3, PNPLA1, POLQ, PPFIA4, PPP1R14D, PRAP1, PRODH2, PRR11, PRRT2, PRSS12, PRSS50, RRM2, RSKR, RUFY4, RUMY2, RUMY4, SACK1D, SCN8A, SCN9A, SEMA3D, SERPINF2, SGO1, SKA1, SKA3, SLC10A2, SLC16A9, SLC17A1, SLC17A3, SLC17A4, SLC22A11, SLC22A12, SLC22A6, SLC22A7, SLC22A8, SLC23A1, SLC23A3, SLC26A9, SLC2A2, SLC30A8, SLC34A1, SLC36A2, SLC39A5, SLC44A5, SLC5A1, SLC5A10, SLC5A11, SLC5A12, SLC5A9, SLC6A18, SLC6A19, SLC7A9, SORCS1, SPAG5, SPC25, SYCP2, SYT9, TAS2R5, TFEC, THPO, TICRR, TM4SF5, TM6SF2, TNFSF14, TNMD, TNNT2, TOP2A, TPX2, TREX2, TRIM10, TRIM15, TRIP13, TROAP, TRPA1, TTK, TTLL6, TTLL7, TTN, TUBA4B, UBE2C, UGT1A9, UGT3A1, UNC93A, VASH2, VIL1, VTN, WDR97, WT1, XPNPEP2, XRCC2, YJEFN3, ZGRF1, ZNF354B, ZYG11A
